Paper: PMC10276293
Gene lists read by software from the paper's tables and supplementary files (Rummagene). Names were converted to human gene symbols, whatever the organism studied; row order is not kept.

Column: mmc1.docx-3-EGFR_status
Caption: Supporting information
Genes (14): HSPA12A, HSPA12B, HSPA13, HSPA14, HSPA1A, HSPA1B, HSPA1L, HSPA2, HSPA4, HSPA4L, HSPA5, HSPA6, HSPA8, HSPA9
